Source: Rummagene, which extracts columns of genes from supplementary tables. Genes are given as human symbols even where the study used another organism, and not in the table's order.

Genes (672): AGAP2 PRPF4 RUFY1 POP7 RIF1 SLC3A2 RASA1 RGS20 CDH17 MCC PIP5K1B GCSAM CD6 PKDCC CHST3 UNC13C CHST2 H2AC19 NTNG1 ZYG11A NOP53 CKLF-CMTM1 HMGXB3 WWP2 SYAP1 DIAPH1 SYNE2 EFR3B ADAMTS12 NAA30 AKAP13 ARHGAP5 LOXL3 EP400 TPRG1 IL18BP CAPN8 ERAP1 SCIMP CORO2A TMC6 TNFRSF4 BEND4 CUTC MARVELD2 CORO1B KLHL6 MRC2 GGT1 IFI44L CD38 CATSPERG MMP17 DSG2 HDAC7 TLN1 HES4 ADAM23 TNN CLIC6 KRTAP17-1 PDE3B MUC19 TTC3 KCNMB2 MAPK1 CDH23 HMGCR UTP20 MSL3 TBC1D4 DAD1 AKAP7 HGS RCC1 CD22 FLT1 ANKRD29 RGS3 IL16 HDAC9 CHD9 UPP1 TGFB1I1 TUBA8 HOOK1 BEND5 HLA-DQA1 ILF3 VPS39 TRIB2 NBPF14 MVD CAD ATXN2L GOLM1 CXCL12 MIER1 IGL BTNL9 MMP15 CIBAR1 ENAM ACO2 PTAFR MCM5 JHY SPDYE2 CLCN4 QPRT APOBEC3H RFX2 DLG3 HLA-DRB1 ITGAX XBP1 SOX5 NCAPH2 LRRFIP1 IL13RA1 CLVS1 MYO18B ODR4 ANO6 SMARCA2 CRELD1 IFI44 DYM CIITA PTEN EXOC6 OCLN IFNGR1 SASH1 LRRC14 TPGS2 CCL20 SETBP1 CYP27A1 SNTB1 TIMD4 PYHIN1 ADGRG5 MYO6 CD226 TKT OTULIN EDEM3 TMPO IGFBP3 CDK5RAP2 ADCY1 CCDC74A TMEM266 GRAPL BLTP1 IL6R SMARCC2 CEMIP2 ZNF675 CLEC2D MICAL3 ARHGAP26 HMX2 POF1B AGO2 ITPKB NUP188 FFAR2 SOAT2 DNMT1 CACNA1E ECHDC2 XRCC5 SV2B EMC7 PABPC1 PKN3 SAFB EHMT1 LRRC49 LAIR1 CMKLR1 CTSZ ARHGAP44 MLST8 VASH2 MAL CT45A6 CLTC RCN1 DDX50 ACP3 ASL FAM171B SLFN13 MVP UBA2 CD83 CTNNA2 CARD11 WDR6 RABEP1 AREG BPTF ETFRF1 SEC16A PRKCH NOMO1 NANS IRF4 CEP95 KMT2E ACSM3 SMO SYT1 ARHGEF12 AFF3 SHLD2 CSRP2 PTPA DCAF6 NSG1 BCL9L TNIK TAPBPL CCNI2 WDR17 ANKRD10 FOCAD BRI3 VCAM1 SYTL3 SHISA3 IFIT1 XAF1 CDV3 HIC1 ZNF433 MRE11 GIMAP1-GIMAP5 KLHL13 CLK1 GCHFR AAMDC CT45A1 IL7R SSR4 SUCNR1 F2RL3 TEX19 TPR SREK1 RHEX CD96 SPTLC1 PDGFA LGALS3BP IGLL5 IL12RB2 STXBP2 CPT1A PRXL2A HCK PKIG SAMD5 BANK1 COL19A1 RNF146 ERICH5 CCL22 RB1 SLC9D1 MINK1 LGALSL CD93 TNFRSF13B SIRPA SIRPB1 HNF1B NIPAL1 PGLYRP4 CACNA1D SLC44A2 SHISA5 NFKB2 TSC2 TBX15 EEF2 LGALS8 NAALADL2 NEK6 NSD2 DAPK2 CYRIA CIRBP FRMD4A L1TD1 BCL2L15 PRKD3 LYPD6B SYT17 TMEM200A PSMB7 ZNF740 B3GNT7 KCNMA1 DGKD PEBP1 NEURL3 SMCHD1 PERP APBB1 AHNAK DOK1 SIGLEC14 MSMO1 JDP2 MAPK1IP1L CYP2J2 PLXNB2 RASSF6 LHX2 RO60 PPP1R26 IFITM1 INPP5F SLC6A4 SYVN1 BHLHE23 DENND4A ARHGEF11 CNKSR2 CD84 BLOC1S6 CARMIL1 CPXM1 EMID1 TNFAIP2 NCKAP1L TSPAN1 IFI27 PARL PTK2 ESCO1 GPR153 SLC2A5 RSBN1L DDOST SH2D1A RGS6 CARD19 USP17L10 SERPINB8 ASPH CCL4L2 TRUB2 HHEX ARHGAP25 FXYD6-FXYD2 NRG2 CCDC57 NRM CLEC2B TINAG CYP1A1 IVL LRRK2 TENT5C RAPGEF2 FNIP2 STYXL1 DACT1 PIEZO2 SRSF5 PEX5L XYLT1 SNX2 GPM6A ZFR GCNT1 TBC1D30 RGS9 RAB11FIP1 SLC2A9 ATP1B1 PTPRF KIF1C ST3GAL6 GAS2 MID1 RND3 SLC25A23 CLEC9A RIN2 PRPF40B R3HDM1 APELA KAT6B IFNGR2 NDEL1 HUWE1 RAB31 MGAT4A CHST12 TACSTD2 GIMAP4 GRIA3 B4GALT1 LHFPL3 BIRC6 PSAT1 IKBKG PXDN CYBRD1 ENSA NBPF10 EFR3A CA2 NELFE STK17B SCP2 BAG3 TMOD1 OPRM1 SNED1 PLPP3 WNK1 SERPINB9 UBASH3B RBL2 WASHC2C RNF149 FGFR4 DHX58 TRIM71 DEPDC7 DENND5A MORN2 DMKN SMG9 DST RASAL3 CXXC4 SLC7A6 PRRC2A BCAS3 SRRM2 CREB5 WDR76 PLCL2 TCOF1 RUBCNL ATP2C1 C5orf22 AFAP1L2 SERPINB2 CCL17 ECPAS UBE3C NAA35 MRTO4 CHFR SCARB1 LRRC1 SAP130 ABCC1 GRM8 USP24 FHOD3 BMP4 SHMT2 CDH1 MACROD2 ZMAT3 PLEK MZB1 SLC24A1 RUNX1 RALGPS2 GPR171 STIL DNMBP KIF26B BFSP2 TMEM140 SPATA24 RAB11FIP4 ZBTB38 SLC44A1 WHRN RGPD6 GLT1D1 RIPOR2 GUF1 BAIAP2L1 ARHGEF3 FKBP2 NCALD NPSR1 FES TTC39C CCAR2 ERGIC3 DNASE1L3 PTPN13 LDOC1 TLL2 MT1E NRCAM UST PPIP5K2 RAP1B NCOA2 SUPT6H CYB561A3 PON2 C1orf115 SNX7 JCHAIN HDAC1 SNN SECISBP2L FDPS TCF7 PPP4R4 NIBAN3 MALSU1 DHX9 VAMP4 CXCL10 ZNF492 AHCYL1 SOWAHC HMX3 HECW2 TLCD5 PRMT2IP DTX4 TTI1 CMTM1 AHRR SNRNP200 RBPMS RABGAP1L HERC5 FRMPD2 DGKG NAA25 SH3GLB2 MRPL44 MYO18A P3H2 RSRC1 NFATC2 KCNC3 IFNG AGPAT5 MACF1 CMTM3 HLA-DQB2 IRF7 TK2 CNR2 CCDC198 FSTL3 CYS1 SERPINE2 RPL6 EEPD1 SLC23A2 PTGR3 SLC2A3 NOTCH2 HSP90B1 LNPEP TESPA1 NBPF11 TGFBR3 KIF11 NXPH4 IL9R PRPF8 ROMO1 SLFN12L CNKSR3 DSC2 NR2F2 COXFA4L2 GIMAP5 NETO2 CD79B NRXN3 METTL17 HTR6 ZFYVE16 SIX3 STK16 SETD6 SIGLEC5 SIGLEC6 BUD13 BCCIP SGCZ HEY1 FCER1G ISG15 EXOSC8 GHR KIAA1549L GRAMD1B LOC102723407 KCNA1 TC2N RHOQ SLC12A2 LCP1 PARP9 VPS35 KRABD1 CCR4 SLC12A8 HLA-DRB5 RIOK3 PTGFRN ST3GAL4 PTPRC MDM2 NIPBL KCNJ12 KLF11 ASTN2 ARL10 RHOU FNBP4 PARD6G ZFYVE9 PTPRS NBPF19 LAG3 WFDC2 EPRS1 USP9X TNFRSF19 ADARB1 NELFCD PDCD4 MICAL1 SAR1B MS4A7 GJA3 SGPP2 KIAA1614 PSMG4 NTRK2 RRM2 PKP4 ACTG1 NPNT DUS2 MCTP2 HK1 RAI14 LSAMP CHL1 MAPK13 ITPRID2 ABR LMO7 EHD3 PRRC2B KCNK6
Column: EMS207658-supplement-data_file_S1.xlsx-Data_file_S1-Unnamed_1

Genes (7): AICDA IL4R TNFRSF1B CCL22 IL13RA1 CD69 FCER2
Column: EMS207658-supplement-data_file_s3.xlsx-Fig_4H-Unnamed_1

Genes (8): JAK2 IL2RG JAK1 STAT6 IL4R TYK2 IL13RA1 IL13RA2
Column: EMS207658-supplement-data_file_s3.xlsx-fig_S10-Unnamed_1

Paper: PMC7617988
